Source: Rummagene, which extracts columns of genes from supplementary tables. Genes are given as human symbols even where the study used another organism, and not in the table's order.

Genes (590): FLII, SLAMF1, SERINC1, BSG, ECE1, PFDN6, GPRIN3, VAMP7, MARS1, IL12RB1, LPXN, SLC4A2, NOTCH1, TRAF1, CNP, FNBP1, PFDN1, CBFB, SLC5A6, OSBP, EIF4B, CXCR4, LIMA1, LAMTOR2, RNF31, NEU3, MCM4, NAMPT, UTRN, SRSF4, ALCAM, KRT1, SNRNP70, SF3B1, RFTN1, RPL11, PSMD6, PTGFRN, AFP, NUDT1, CPM, EVI2A, XPO1, KRT5, AFDN, ALB, EIF3CL, RPS17, SLC39A6, UBE2K, SLC7A5, IPO5, SQSTM1, EIF4H, RPS6, CD109, RPL24, PLEKHO1, RPS21, BAG5, ARPC5L, COL3A1, PIEZO1, LY75, PLCG1, SUPT16H, UBA1, ARHGAP15, APBB1IP, PDCD5, CHMP4A, LARS1, CLIC5, LRRFIP1, PRKCA, ARRDC1, MCM3, EPS15, ERBIN, PABPC1, SNRPB, CAD, SERPINF1, ABI1, SLC38A1, VIM, GNA15, MBP, PDAP1, RBM39, HLA-E, UBAP2L, PI4KA, ACSL4, CCNY, STX11, DENND2D, PSMC5, AP1S1, LLGL1, HMGA1, CLTB, POLR2H, YARS1, TXNL1, HDLBP, DNAJA1, RAP2B, RPL7A, TPP2, GCN1, SRSF1, SRP19, RGS19, S100A9, GOLPH3, EWSR1, IL32, IGF2R, ARCN1, STAT2, FARSB, EXOC3, GIMAP1-GIMAP5, PCBP2, PPA1, DUT, RPS5, SCAMP2, RPS9, BAX, KRAS, DOCK8, CSNK2B, SEC22B, MPP1, IFNG, TMBIM1, RPN1, RAB33A, ROCK1, SLC1A4, STMN1, ERO1A, USP14, BST2, TAOK1, GARS1, GRAP2, SRSF7, EIF4A1, EIF3B, UNC45A, GIMAP4, ARHGAP4, SLC20A1, ACOT7, IPO4, HBA1, EIF4G2, YKT6, LAMTOR1, ARF4, SRP68, ENG, SLC39A14, OPTN, CLINT1, RANGAP1, TUBB3, LMAN1, TCOF1, DIP2B, SLC38A5, FLVCR1, DDB1, RPL12, TNFRSF18, KRT10, DDX1, GCLC, ARHGAP25, AGFG1, CSK, SLC38A2, PARP1, CTDSP1, SLC16A1, IL2RB, PCNA, EIF2S1, EIF2A, DDX17, NUDC, TTYH3, SLC4A7, SNRPA1, CYSTM1, TFG, GART, MCM7, MT-CO2, EIF4E, STIP1, G3BP1, HNRNPM, CPNE3, EHBP1L1, TUBB1, SF3B3, ARL6IP4, APOA1, SPCS1, TRAF3, TNFRSF1B, COPB1, PIK3R1, PLAA, STAT1, ABCC1, TMEM106B, KRT9, PSD4, CYTIP, EIF3H, RASA3, XRCC5, SLC4A1, DCTN4, UBE2N, LDHAL6A, EXOC7, DOCK11, AHSG, RAB11FIP1, AP2B1, RPL10, EPB41L2, GZMB, RPL10A, KIF5B, TARS1, EIF3D, DYNC1H1, RPS2, ABCF2, NOTCH2, EIF4G1, RPL21, ZDHHC20, FLOT1, SLC43A3, METAP2, PPP1CC, STX12, RPS15, MINK1, LTB, PSMD12, SELL, LARP1, RASA2, ACAP1, RRAS, SIPA1, PPID, DOCK10, PSMD11, SLC26A6, ARL3, RPS23, RPL6, IARS1, KARS1, CTPS1, SRP14, CD2, TOMM34, SLC39A10, ATXN10, HLA-DRB1, STX4, TAOK3, GLRX3, NTPCR, DHX9, MAGOHB, GSN, ZC3H12D, OLA1, ZDHHC5, M6PR, ACTR1A, ATP6V1G1, TFRC, CARM1, MTMR1, SCRIB, PPP1R12A, CMPK1, ATRN, IDI1, NME1-NME2, H2AC7, SKAP1, SUSD3, NARS1, CEMIP2, CD74, LUM, PSMA8, MCAM, CAB39, NF2, VTA1, LSR, ABI3, SLC43A1, RCC1, TMC8, AHSA1, CTTN, AHCYL2, TMIGD2, ARHGAP30, PALM2AKAP2, COPA, SLCO3A1, GAR1, CHMP5, PVR, CYFIP1, CD4, NIBAN2, HPCAL1, OXSR1, CACYBP, RBBP4, PSMC4, IFI16, TRIM28, TPD52L2, TOP1, JAK1, NAA50, RPL17-C18orf32, ACLY, TTLL12, RCSD1, PKN1, PDIA4, RPS25, BRK1, COL6A1, PTPRJ, NCS1, IL2RG, EVI2B, TBC1D10A, NCKAP1L, SOD2, RAB18, CD40LG, VAMP5, STX2, SLC19A1, CAPN1, EIF3A, TMEM222, SLC6A6, SMC4, PLSCR3, PSMD7, EXOC4, HGS, ZC3HAV1, TNFAIP8, RPL7, CD28, U2AF1, EFTUD2, DYNC1I2, RUVBL2, PACSIN2, PLCB3, TRA2B, NME1, AARS1, AHCYL1, BROX, MYO1C, KPNA2, MITD1, MYG1, ATP2B1, FYN, DHX15, TWF1, EXOC8, DDX21, PSMC3, RPL32, TYK2, STUB1, PPP2CB, UBQLN2, G6PD, STING1, EHD4, GGA3, CD63, DNAJC7, RFC3, SCAMP3, RPS4X, PRKAR1A, PRKDC, ICAM1, TNF, ITIH2, VAMP2, NFKB2, F13A1, UNC13D, ATP11C, IL27RA, IFITM2, PPP6R1, CLIC4, KIF23, LNPEP, PA2G4, C9, RPL8, DHFR, TOP2A, TMOD2, ATIC, SUGT1, TXNRD1, TBC1D10B, MYOF, RPL13, RPL27, NOP56, RNPS1, RAB5B, RPL3, CEP55, DNAJB11, SRGAP2, PPP1R7, PEA15, COPB2, CBX3, RAB2A, ELMO1, PPP1R9B, FEN1, JAK3, IL18R1, ICOS, CDC37, STAM, JPT2, STXBP3, PI4K2B, RPS26, TAX1BP1, ESD, EFR3A, IMPDH2, EXOC2, PSMC6, DNM2, TGFBR2, RACGAP1, RPL13A, NPM1, RHOF, ORAI1, DIAPH1, HNRNPR, EEF1B2, AP3S1, FARSA, DOCK2, HBB, KIF2A, SRSF2, MACROH2A1, CAMK2D, RPS24, SRRM2, EPS15L1, RAB21, FKBP4, MYO1B, PITPNB, VARS1, ARHGAP1, RPS18, AIDA, ZAP70, TNFAIP3, RFC2, THOP1, LYZ, YBX1, HSPH1, NAPG, RPS3, SEC13, RPS27, FGB, PRSS3, EMB, ETF1, IRF4, PFKP, SERINC3, EIF2S3, GFPT1, SEC24C, SLC16A3, ITGB3, PFAS, RPL29, MAP4K4, STK3, PTGER4, JOSD1, PPP1R16B, TNIP1, CCT6A, TNFRSF4, XRCC6, SND1, CAT, CDC42SE2, RARS1, EPRS1, GGT1, HUWE1, DDX5, SMC3, SRM, TNFRSF8, ERP29, GGCT, PSMB1, SLC12A2, GCSAM, NCK2, KIDINS220, SLK, PRDX3, ATG3, RTCB, GNA13, ABCE1, RPS11, PRPF8, LRCH4, DNAJA2, RRM1, TNIK, DLG1, VAMP8, FRYL, VPS26A, CARMIL2, RPL5, SNRNP200, SKP1, STX6, UCHL3, ABCF1, TNIP2, PGLS, CSDE1, IL10RB, RAB8A, PABPC4, CCDC69, SNTB2, GABARAPL2, SRP72, RNF213, CSNK2A2
Column: ECI-52-0-s004.xlsx-Table_S2-Unnamed_1
Caption: the identified proteins were characterised by an average PSMs >1 (Figure 2B and Table **S2**)  Tab S2  Click here for additional data file

Genes (97): CTDSP1, TNFRSF18, IL18R1, TBC1D10B, TNFRSF1B, STX12, SRGAP2, NFKB2, SMC4, EXOC4, TAX1BP1, ARHGAP4, TOP1, CSDE1, CCDC69, EXOC7, GARS1, SLC38A2, VTA1, DYNC1I2, PALM2AKAP2, SLC38A5, LRCH4, IL2RB, NARS1, GART, SF3B3, RTCB, UNC13D, TNIP2, PSD4, NAA50, RPL32, RHOF, AGFG1, SLC43A3, APBB1IP, KPNA2, RPL11, ATP11C, SUPT16H, MITD1, XRCC6, AP1S1, ABI3, ABCF1, ABCC1, SLC38A1, CNP, MACROH2A1, EIF3B, RAB11FIP1, EXOC8, IFNG, TYK2, SF3B1, SRP68, SLC6A6, TGFBR2, ATP2B1, MYO1B, SNRNP200, SLC20A1, KARS1, DENND2D, RARS1, TNFRSF8, RACGAP1, SNRPA1, LMAN1, DHX9, IL27RA, ZC3HAV1, RPL8, GFPT1, EHBP1L1, EFR3A, JAK1, KIF23, ALCAM, HSPH1, LARS1, CD74, DNM2, JAK3, RPL10, RAB21, MYOF, GZMB, PI4KA, ELMO1, ZDHHC20, SLC26A6, RNF31, TWF1, SKP1, NOTCH1
Column: ECI-52-0-s003.xlsx-Table_S3-Unnamed_1
Caption: coagulation (Figure S1). DEPs identified with high confidence (see Methods) included 98 proteins (Table **S3**)  Tab S3  Click here for additional data file

Genes (2255): UBQLN4, STAT5A, USO1, CRLF3, RACGAP1, MAGOHB, SLC25A24, IFNGR1, NCAPH, PSMB5, SNRNP200, TPM3, HEBP2, WDR48, PTPRC, OSBPL1A, KPNB1, RFC4, ABCF1, CNDP2, ST13, AFDN, CDK17, NDFIP1, SLC25A5, PSMC6, MYO1B, BCR, RBP4, CHMP6, PARVA, VPS29, GPR55, APOL3, IFITM3, ARHGAP25, HSPA6, RBM4, VPS35, APBB1IP, PTGFRN, PSMC1, EIF4H, RAB5A, SLC25A22, BAIAP2, TARS1, STXBP5, NAGK, MLEC, EMC4, FAT2, ATP6V1C1, FLNC, ARHGAP4, PSMD6, DOCK8, PGM1, CP, RPAP3, TRAT1, HPCAL1, ESYT1, PF4V1, TALDO1, NFKB2, JAML, SERPINB6, CD99L2, ZC3HAV1, ABCC1, IGBP1, EMD, SFT2D2, TRIM23, PPA1, ARFGAP2, GOLGA8J, RPS13, DNAJA1, TOP2A, PPAT, LAP3, FAF1, C16orf54, PCM1, NID1, IGF2R, GNAS, SH3GLB1, MAN1A1, FLOT2, SEC24A, PACSIN2, BST2, PRKAR1B, LTA4H, STK39, RPL35, RELL1, ATG3, SERPINF1, SERPINB9, UEVLD, H1-2, VPS45, NRAS, RAP1A, ITGB1, ISG15, LITAF, ARHGEF1, LCK, STX6, HDGFL2, HNRNPD, TPM4, PIK3IP1, IL18R1, FAM234A, RPS25, PTPA, CKAP5, ACTR3, BSG, IDI1, PPP2R2A, IL17RA, ACTA2, APRT, CROCC, NME1-NME2, COL1A1, MTAP, HNRNPU, ACTR1A, IL32, KLC1, IL2RB, SLC39A10, SERBP1, CSE1L, HNRNPDL, SEPTIN11, ANXA2, HSPA5, RPS11, GOLGA7, H1-5, GALM, THBS4, RABEP1, PACC1, PSMD13, TMOD3, ARHGAP9, GNA13, VEPH1, TXN, CD3D, GYPC, CLIC4, PFN2, GALK1, MPO, RAN, RAB8A, BHLHE41, STK4, RPS7, CCDC50, TIGAR, PPIB, SNAP23, UBE2I, OLFML3, SKP1, HGFAC, SH2D1A, YWHAZ, GDI2, TWF1, TUBB1, SAR1A, ATXN2L, HLA-B, TRAF1, UBE2M, FBLN1, MPP1, ADAM10, CANX, HSPA14, ASAH1, NMT1, MTHFD1, NDFIP2, DDX24, COL6A3, SH3BGRL3, HBS1L, APOC3, CBR1, MEMO1, DPP9, DLG3, SHMT2, ARFGEF1, IGF1R, MAPRE2, DPP4, ADCK1, CAPZA2, C1orf198, GNG2, SEMA4A, RPL34, LRBA, SORD, SEPTIN6, TNFRSF8, COPS5, NOTCH1, KIF2A, FYB1, ABI3, RAB3IP, TSLIG3A, F5, UPF1, ANKZF1, IPO5, SF3A2, PRDX6, CCT4, RPL23A, RPS9, UBASH3A, HSPD1, SLCO3A1, LRSAM1, ARID1B, PDCD5, RELA, NCKAP1L, PSMB1, SRGAP2, LZIC, ZW10, MCM7, CYBB, EIF3G, PLSCR3, MCAM, TM9SF1, HLA-DRB4, CNP, STMN1, PFDN6, UMPS, IMPDH2, SUSD3, GPI, PI4K2B, JAK2, PLCG1, RAB2B, HMGB1, RAB29, KRT4, MTMR1, GEMIN5, DAGLB, CSNK2B, GSS, EIF1, PRDX3, DYNC1LI1, PTPN23, NAMPT, PAFAH1B3, NMI, ADA, GIMAP4, NUDC, STX12, TRAP1, SLC4A7, LARS1, CDC27, ATP6V0A2, TLR9, FHL1, TUBB2A, ACTR2, ITGAX, FLG2, HARS1, AP2B1, AKR1A1, KCNAB2, DDX3X, OGA, HLA-DPB1, ITGA5, RAB27A, RACK1, NUTF2, SLC38A5, HMGN1, PRKCB, MT-CO2, PRKAR2A, TMX1, LAMC1, MPZL1, PACSIN3, SLC5A6, SP2, NRDC, ARF5, ALYREF, HMGB2, IRAG2, COX4I1, LAG3, TRA2B, PTGES3, PGRMC1, CALM2, GGT1, FSIP1, EIF4G2, GRB2, PRDX1, TSGA10IP, FCMR, CYTH2, BOD1L1, POSTN, HLA-DQA1, CTLA4, UBE2N, KIDINS220, ZNF280A, SEC23B, DPYSL2, PSMA2, UBA7, RPL7, CPN1, TSR1, F13A1, SGTA, LARP7, PDCD1, CBLB, GPR171, CD3G, CTDSP1, SH3BP1, BAG2, FMO1, PLXNA1, PPP2CB, RPL13, EVL, ACTL6A, SBF1, UCHL5, ESD, AGA, ERAP1, ITGB3, LSP1, DCTN1, PLAA, SEC23A, PIP4K2C, TPT1, ROCK1, BAX, SRSF7, VPS26B, LPP, RPS21, HNRNPA2B1, SRP68, NECAP2, CAP1, CSNK1G3, ADRM1, SNRPF, RPL32, RAB21, PI4K2A, STXBP3, GNA15, SERPINA1, ARL3, FAM3C, TMED10, IGFLR1, EFHD2, TOMM34, NUF2, SNRPA1, SLAMF7, H2AX, HEXB, OAS2, DIP2A, PRKCH, RPL21, APOA1, ARHGAP1, GMPPA, RIPK1, CYB5B, C12orf75, ATP6V0D1, PRSS2, PSMD5, PFN1, ZNF395, FMNL1, C8orf33, NAXD, TAOK1, CD40LG, CARD11, TSC22D4, RICTOR, NCOR2, SLC25A31, EXOC1, TMC6, TTC7A, CD48, ATXN10, PTPN6, BRK1, MCM2, PSAT1, EPRS1, HBB, MYO5A, KIF5B, PDLIM2, FAM76A, NSFL1C, TP53RK, MUC1, NEDD8-MDP1, CD63, EVI2A, ITGA4, FGB, DDX20, UBR4, ANKRD13A, YWHAH, RTCB, GANAB, DNPEP, BHMT, NIBAN2, NUCLEOLIN, CLEC2B, ADD1, SLC38A2, SARS1, GMFG, BTN2A1, PDLIM1, H2BC15, PTBP1, RAB5B, COX7C, ANXA7, CLASP1, AHSG, ANXA5, SEMA4C, ILF3, ZFAND3, COPA, YWHAE, CD300A, NSF, DOP1A, HUWE1, SYNGR2, FLG, RPS4Y1, PTPRJ, MNDA, EIF4G1, FH, VARS1, GLUD1, S100A10, SLC39A1, TOR1AIP1, ITIH2, OPTN, EHD1, RPL30, SLC27A2, NAE1, GOT2, ATP6V1H, KRT74, CCAR2, ABCF2, CA2, FLOT1, PARVB, TINAGL1, SLC9A1, EEF1D, SERPINC1, BASP1, CEMIP2, KRT2, IDH2, IL7R, WIPF1, RPL10, EPB41L3, PLCD1, GPSM3, HSPA4, OGN, SCAMP4, ERO1A, PLP2, STUB1, VCAM1, CAD, RHEB, RPS14, NNT, KRT1, CALU, CAPNS1, SPTAN1, DIAPH1, HEATR5B, HAS1, GNGT2, RAP2A, GLO1, ITM2A, CPM, STX4, U2SURP, ACO2, CAB39L, ELMO1, RPL22, CAPN2, CMIP, F2, PGK1, A2M, ABCE1, SND1, GSPT2, NUDT5, ARRDC1, RPL14, GMFB, KCTD10, BID, DNAJA2, KIF2C, RAP1B, HBD, VAMP2, BOLA2-SMG1P6, ZDHHC20, EMB, ACTR1B, GLIPR2, RAB1A, ZBED6, ITGB7, ANKRD36, CNOT9, DLD, TNFRSF18, DNAJC7, SLC16A3, DDT, ELOB, ARL6IP4, ME2, SLC19A2, CARM1, YRDC, LAMTOR1, GALNT8, NUP93, SF3B2, MAGED2, CHMP5, KRT7, C1orf167, CGAS, GSN, CD36, SNRPD3, RAB35, RPL38, ALB, PALM2AKAP2, TUBB, CLDND1, TMOD2, GP1BA, SLCO1B1, GCLC, RAP2B, KRIT1, SLC20A2, MDFIC, RPL18A, RSL1D1, LANCL2, UBA1, ICAM2, SH2D2A, CPSF6, ENO2, SELPLG, UBAP2L, IL27RA, HNRNPH3, KRT84, APOBEC3D, TNF, SPAG1, S100A6, RPS2, EIF5A, ITGA3, NAPG, MYL6, TGFBR2, CSRP1, RPS19, PTPN18, TNIP3, FKBP2, LYPLA1, OLA1, FEZF2, CYTH1, RBMX, CSNK2A1, EEF1A2, PHB2, IQGAP2, LDHB, CD2, SCN10A, SNX6, PSME3, KTN1, SELENOH, CAND1, TUBA4B, AHSA1, COL27A1, TBK1, SLC25A6, SQOR, EIF2A, USP14, PECAM1, ARHGAP17, GRAMD1C, ARL6IP1, TNFSF14, LIMS4, RNF31, ICOS, NF2, TPP2, H3-7, CFL1, ARHGDIA, RPS28, CYRIB, PDAP1, ENSA, MAT2A, HSP90B1, PLVAP, TRIP12, RRAGD, U2AF1, PPP6R3, SHC1, CDK1, HLA-DRA, DYNC1I2, CD226, MECP2, MAPK1, MTPN, SELL, PSMG1, HDHD2, STK26, DAG1, AP1S1, PLCL2, PLK1, FGA, TNFAIP8, ACSL4, CRIP1, ACTN1, PLEC, SLC6A6, STAT3, BIN1, CAPG, HLA-DRB1, HLA-G, PFDN4, ARHGAP15, CCT3, NDE1, PLPP7, COPG1, PRNP, TNIK, DNAJB6, DENND5A, HNRNPM, SNX17, SLC4A1, SRI, CIAPIN1, SF3B1, USP17L15, TMED2, C5, KRT8, ENG, TRIM25, GRM6, CARMIL2, CAST, SMC2, HSPE1-MOB4, PAK2, CSNK2A2, IFITM2, TMEM191C, AFAP1, SLC16A7, SERPINH1, SLC4A2, SLC39A8, SHMT1, H2BC26, ANXA11, TBC1D10B, EML2, BUB3, SRSF3, BTN3A1, RAP1GDS1, IKBKG, SPOCK2, FTL, LNPEP, JPT1, AP1B1, GET3, PSMB9, PRPF8, CYSTM1, MAP4K4, IARS1, CARHSP1, ZNF562, TMEM63A, CNN2, SNX18, RPL24, EIF3L, STMN2, EIF5, ATP6V1A, GRHPR, NUDT1, SNX2, DDX19B, MYO1G, NOTCH2, CHP1, RNPS1, SLC43A3, TMIGD2, LCAT, FXR2, EIF6, TMED4, ANP32E, ARPP19, ARHGAP45, B4GAT1, RPS12, EIF4A2, GTPBP1, CDC123, RASSF2, TXNIP, HP, NDUFB10, IL10RB, OTUB1, ARPC3, LCP2, RAB2A, AP1G1, RPL29, HTATIP2, ATP2B1, TBC1D10A, SVIP, PDIA3, RPL9, TPD52L2, RPL5, PRRT3, PPP2R1A, IGLL5, ITGA6, MPI, PSMC4, DCLK3, LGALS1, PTPRE, SIPA1, CCDC124, STK24, SASH3, TBC1D8B, TMEM165, UNC45A, CNNM4, GNAI2, IL2RG, EEF1A1, CBFB, NEU3, QARS1, FNDC3A, TCP1, RAB18, PRDX2, AP3B1, TES, NAGA, IRF4, CZIB, GNB1, MUC19, DLG1, HNRNPUL1, TTYH3, SRRT, LAMA1, PSMD1, GPR37, DEK, NLRP6, RPS17, CD3E, IL12RB1, TKT, PRKDC, PGLS, FAH, DPP7, PAFAH1B1, GARS1, RP2, RAB11B, ARCN1, MYO9B, RPL18, TUBB3, CASP8, HBE1, CTPS1, BTF3, PAFAH1B2, MAPKAPK3, H2BC11, PLIN3, RAP2C, DOK2, TAX1BP1, APOA4, MYH9, RPN1, LCN2, SPPL2A, CDCA8, ZC3H15, VSIR, ZNF239, POLR2B, NUP54, ENO1, TNIP1, AIMP2, SRP14, CDK9, TRPV2, S1PR4, YWHAB, SF3B6, EXOC8, HRAS, SLC35F2, DDX18, PIK3R1, DAD1, PABPC1, KRT6A, PVR, SFN, CD109, MAP4K1, PFDN2, MITD1, KRT76, LDHA, EHD3, RPL31, THBS1, LOXHD1, ITLN2, CFAP100, ALDH9A1, PPIL3, KIAA0319L, SRSF10, HCK, LIN7C, RPS23, CD2AP, TIPRL, PSMB8, EXOC5, EIF3J, PCLO, TPD52, LRRFIP1, MPZL2, FNBP1, PRPF31, RASAL3, KRABD3, SNAP29, SLC2A3, METAP2, TNIP2, RPS20, RNF149, YKT6, HYCC2, MBD2, PA2G4, SPCS1, EXOC4, PSD4, PRTN3, ABR, LY75, ABCC4, RPSA, APOB, SETSIP, GSPT1, ATRN, GNA11, FSIP2, CXCR4, ZC3H13, GFUS, PPP1R18, RRM2, XPO1, CD81, TPRG1, HNRNPH1, RO60, SIT1, GUF1, MAPK13, GIT1, PTPN7, NUDT21, PARVG, RALB, AP1M1, TRIM28, SERPINB1, GABARAPL2, PPP6R1, CHCT1, RUVBL2, MARS1, TESC, DCTN3, PAIP1, MYL3, NBEA, RPL17-C18orf32, PDXP, CSF1, HSPA8, CAB39, UQCRC1, NUDCD2, STAT2, RPS24, EPB41, PAK4, LMNB1, NFKB1, SRSF6, ATP6V1B2, RPS10-NUDT3, ATP2B4, SRGN, PI4KA, RILPL2, CS, SLC20A1, TGOLN2, BIN2, UBE2NL, VWF, MYOF, MYL9, MARCKSL1, AIDA, UFD1, PXDN, VPS26A, AMY1A, LMAN2, ITGB2, XRCC6, AP2M1, PITPNB, BTN3A2, TAGLN2, APOE, H2AZ1, COL6A1, SLC12A7, GMPPB, EVX1, FKBP3, UFM1, TPI1, TTC1, DPP3, STX3, DBNL, PEA15, LMO7, CRYZ, TMEM222, KRT17, HGS, HNRNPK, NAA50, RPS26, VDAC1, PSMD8, RNF213, FARSA, KPNA1, ADSL, GPRIN3, EIF2S1, RPS27, RPL26, ZFP69B, TXNDC17, PCMT1, MACROH2A1, CPNE1, LRCH1, NHERF1, SOD1, LAMP1, NPM3, NPTN, VPS4B, CHMP4B, SERINC1, PSMC2, SLC7A6, PLCB3, RPL19, TXNRD1, PSMA4, PSMD7, EIF4E, YWHAG, COPE, ADH5, PABPC4, EXOC7, NARS1, MDH1, EIF3D, EEF1G, PFKP, CUTA, PSMD2, SNX1, RAPGEF2, LRCH4, CSK, MARK2, DOCK2, SEPTIN9, AHCYL1, PTMA, RBM39, CMPK1, PSIP1, BSPRY, KRT10, TRADD, GLOD4, HSP90AA1, MFSD6, AGFG1, PPP2R1B, TUFM, FLNA, CASK, SERINC3, ATP6AP2, PSME1, S100A1, ACTN4, ARPC4-TTLL3, PURA, HK2, ECH1, LAMTOR2, SIRPG, GOSR1, ABHD14B, HSP90AB1, NIBAN1, VCP, RPLP2, MYL12A, RBBP7, MAB21L1, HCLS1, NME1, VTN, COPB2, ILF2, PPM1J, VTI1A, EPS15L1, MYH10, ENO3, NAPA, DDX6, CD9, SDC4, PSMC3, CYTIP, RUVBL1, TARDBP, RGN, DYNC1LI2, SULT1C2, PPIA, VAMP3, GOT1, PFDN1, EHD4, SUPT16H, TYMS, RAB8B, LDLR, MCTS1, VDAC2, RPL23, CAPN1, IQGAP1, GNL1, PAG1, CUL3, SNTB2, MEP1A, S100A9, ATP6V1F, FHOD1, PIP4K2A, ADSS2, PLEK, DLST, NTPCR, STRAP, OR1M1, SMC3, NACA, EEF1E1, NCAPG, UTRN, GPR179, PPP5C, COMMD8, DDX17, SLC2A1, LASP1, PLEKHB2, DBI, ARF6, CLINT1, ELP1, MBP, RPN2, ICAM3, C2CD5, CD55, FEN1, TMEM102, IFIT2, DHX9, RPL7A, HSPA9, DLEC1, CD4, CORO1C, PDGFRL, ZNF343, AHNAK2, VIM, CEP55, AFP, SNRPD2, DIP2B, TMEM109, CHIC2, RPL28, PPFIA1, HDGF, GSTK1, STK3, ALAD, ATP5F1D, EFNB1, PPP1R12A, SAMD9L, SF3B3, PRPF40A, SLC29A1, PHGDH, BTLA, TM9SF4, CDC42, SMAD9, RPLP0, STX10, DGKH, DDX46, EPB41L2, DDX39B, RALA, RANBP1, PARP10, ETF1, RPL6, GGCT, ITM2C, ACAP1, DOCK10, IPO4, C9, RAB33A, PARP1, ANK3, SMAP2, STIP1, TFRC, RGS19, DENND2D, DDX1, ARPC5L, SCYL2, RANGAP1, NDRG3, LARP1, JAM3, RAB4B, SNRPB2, CSTA, MATR3, GBP5, NDUFS3, PCBP1, STOML2, DYNC1H1, RHOF, SRM, ALDOA, GPX1, ASNS, AAK1, UBA6, FARSB, NDUFS7, PSMD11, ANXA4, IL2RA, XRCC5, ITIH1, ACOT7, PSMA7, HYOU1, TCOF1, XPR1, EIF1AY, SQSTM1, SLC38A1, LRRC59, ITGA1, AIMP1, LSR, GPR68, GSTO1, HSPA1B, HINT1, ATP2A2, ARHGAP30, DDB1, STOM, FDPS, SUGT1, VAMP7, SRSF2, PSMB2, ACLY, CBX3, DAZAP1, TBC1D15, EPS15, UBE2R2, CDV3, COX7A2, TMC8, VAT1, FERMT3, VDAC3, DBN1, UCHL3, AHNAK, FABP5, VPS37C, EWSR1, MYG1, CD46, DNAJB11, DDRGK1, MYO1E, YBX1, CD44, PRPSAP2, UGP2, CSDE1, DOCK11, FGG, SEPTIN1, LCP1, IL16, FYN, NAP1L4, IFI16, CLUH, ARHGEF6, ARHGDIB, RAB7A, STT3A, LPXN, AKAP12, RPL11, TTN, CNOT1, PPIH, DGKA, BLVRB, S100A11, ANXA6, DRG1, ZDHHC5, RARS1, RPL10A, MADD, RASA2, OXSR1, CASZ1, KRT6B, PRKCA, SEC16A, MYCBP, NANS, MYBBP1A, CNTNAP4, CLEC3B, CLTB, DOCK9, PTPRCAP, BLVRA, NOP56, EIF4B, DDX21, SLC43A1, PHB1, SRSF1, STK17B, HYCC1, RTN4, SLC3A2, KRT9, UFC1, SFXN1, SH3BGRL, MVB12A, PAK1, IMPDH1, RGS14, PAICS, FSCN1, ILK, RPS15, PRKAR1A, PSMD12, CD70, PREP, SPN, EIF3I, EIF4A1, LLGL1, RIPOR2, DCD, PRC1, KIR2DL1, RHOA, MYH13, TOM1, YES1, MCM4, HNRNPA3, SCAMP2, APOH, PURB, C7, TAOK3, TBCA, TTC6, CD200, CD84, FASN, KRAS, CLEC11A, VBP1, RSU1, CD320, KARS1, AHCYL2, HNRNPL, MPND, ITGA2B, CDC42SE2, JAK1, RPL27, PSMA1, INF2, CD58, SERPINA7, TUBA4A, P4HB, NAA15, TF, CYFIP2, PSMD14, INPP5J, EDC3, PPARD, PSMA8, ACP1, SLK, JAK3, TRAF3, RPL15, CHMP4A, NCK2, HNRNPR, EIF3E, TAP1, ATP5F1A, CHMP1A, WWP2, PPP2R5D, PPP1R2B, MDH2, GMPS, VANGL1, TRA2A, ISOC1, MAPRE1, NOVA2, SEPTIN7, SSB, LRCH3, ICAM1, ARF3, COPS4, RPL35A, ENPEP, ANKRD44, CD99, WDR77, CIAO2B, BDH2, CD28, SLC26A6, IKBKB, FLVCR2, EHBP1L1, CHMP2A, SHOC2, ITGA2, GP1BB, TUBA1C, BCL2L12, CD6, HSPB1, CLIC5, IGSF8, CLTC, FAM91A1, LAPTM5, COQ3, KATNAL2, XPO7, KHSRP, GRK6, LIME1, S100A7, GIPC1, LYPLA2, COPS3, TOLLIP, SLC19A1, GAR1, CHMP2B, INCENP, RPS5, OASL, H2AC7, DUT, GNA12, NCAPD2, ITPA, CDK6, GART, HLA-DQB1, COL3A1, EIF3B, DNAJB1, PPP1CC, GUCY2C, TSG101, VPS4A, BFSP1, ATP5PD, CHLSN, GAPDH, PSMB4, TFG, ASL, PTPRK, GLRX, ERP29, CCT7, LIMA1, SCARB1, RRAS, SLC2A14, EFR3A, RHOT2, LAT, GNG10, DARS1, ETFA, BLMH, CDSN, PDIA4, MYO1C, ZWINT, ATP5PO, GSDMD, AKR7A2, RTRAF, DKC1, SRP54, UQCRC2, POLR1D, COQ8A, HLA-E, ADGRE5, WAS, RPA2, NOP2, ZYX, S100A8, PTPN11, PRPF19, DCTPP1, NCSTN, ATP13A3, ABI1, TUBB4B, PYGB, CD274, CIB1, RPS4X, PIP4K2B, ITIH3, RFC2, SDHB, C4A, GRK2, TTLL12, CABP4, CCNY, RPL3, RPL36A, HNRNPC, PNP, GCSAM, GPR183, VCL, DYNLT1, ASAP1, CAT, RAB11FIP5, PTGER4, PSMB10, RBMXL3, AVL9, CASP3, IMPA1, TNFRSF4, TMEM230, PDCD6, CCT6A, RCSD1, UBA5, CPNE3, GBP2, MAD2L1, CAPRIN1, ARPC1B, LRRC57, JPT2, FZD6, SRPRB, GDI1, FAS, PEDS1-UBE2V1, TGFBI, USP5, ORAI1, AKR1B1, DPY30, RCC1, RRM1, FBL, TOP2B, PTPN1, VASP, PPP1R7, NCS1, PGM2, GNG5, CUL1, ALDOC, EYS, LYZ, SLC1A5, LAMP2, NES, TUBG1, YWHAQ, CLTA, TKFC, CUL4A, VAMP5, RPS16, GTPBP4, PPM1E, UBE2K, MOB1B, ANXA1, EIF3H, DCTN2, PDIA6, GRAP2, LTB, MTDH, RPS15A, LRRC8C, DDX5, FNDC1, CD37, TNFRSF10B, HLA-DQA2, SF3B4, HNRNPF, ATP5F1B, GCN1, RPL12, ATP7A, RPL36, ACTC1, PODXL, NOP58, HMGCS1, STX11, PSMC5, ERBIN, LIN7A, EIF2S2, NPEPPS, MPP7, DNAJC5, TBCB, LGALS9, PLS3, IPO9, PRSS3, ATP11C, CD247, TXNL1, APOL2, RFC3, S100A4, SEC24C, OSTF1, ZNRD2, HSPH1, ACAP2, ACTA1, PEBP1, PSMA6, SLAMF1, C1orf162, BABAM1, PFKM, SLC7A2, ACTBL2, GPX3, AURKB, SNRNP70, RBBP4, UBXN1, HP1BP3, CAMK2D, CTSD, EIF3F, EFTUD2, SH3KBP1, TMX3, JOSD1, EDF1, ACTB, GCHFR, CDCA3, NASP, ADGRG4, TRAF2, AIP, SNRPB, GSR, DDAH2, ECHDC1, PCBP2, UGGT1, ABLIM1, GPS1, M6PR, TSN, IFIH1, TAX1BP3, STX2, BCLAF1, DECR1, POLR1C, TYK2, CIT, AGTRAP, VPS36, MCM5, KIF23, PITPNA, SRRM2, SUMO1, KRT16, USP9X, HNRNPA1, SLCO4A1, COTL1, TLN2, NEK9, FRYL, PLEKHM3, PPID, DSP, HADHB, EEFSEC, SNTB1, DNM2, HDAC2, CHMP1B, KRT13, RAB33B, GFPT1, RAB22A, PPIE, ATP6V1G1, SYPL1, HLA-DRB3, STAT1, KPNA2, DSTN, ZC3H12D, BAG5, HBA1, RAD23B, CNPY2, SEC22B, CD5, MSN, CALR, EZR, PPP1R16B, ZAP70, SCAMP3, CD80, HPRT1, STING1, PSMA3, SAP18, PRKCSH, IST1, PPP1R9B, LSM4, RNH1, HK1, KPNA6, RPL13A, ENOPH1, SCRIB, PMM2, UBL3, MINK1, EIF2B5, EMP3, TSLIG3B, STIM2, CLIC1, RPA3, PRMT5, CORO7-PAM16, DNAJB2, C3, SUB1, PMM1, SDCBP, PFAS, HNRNPA0, AP3S1, ATP1A1, VRK1, PPP6C, CD82, CAPZA1, EEF1B2, PEF1, LTF, BAG3, WARS1, AK2, TPM1, ALCAM, TMEM154, GOLPH3, ABCF3, ATP1B3, BCAP31, RAB6A, LILRB4, FLII, ARPC5, WDR1, MVP, ANO6, RAB11FIP1, AP2A1, INPP5D, COX5B, TWF2, NPM1, BROX, SRSF4, DDI2, IFNG, ATIC, PDCD6IP, EIF4A3, RASA3, ELAVL1, PSEN1, LRRC7, TMBIM1, SLC12A4, MFGE8, ENDOD1, GGA3, YARS1, FAU, IGFBP2, RAC2, RAB5C, PDCD4, COMP, PLTP, PFDN5, UBXN6, TMED9, RPS3, PPP2R2D, PPP1CB, SLC7A1, WASF2, ATP2C2, SOD2, ANP32A, UNC13D, HM13, MTA2, ITGB5, RAB14, FKBP1A, MLST8, ARF4, LETM1, EIF3M, PIEZO1, MIEN1, PDCD10, CYFIP1, MCM6, ARRB2, KPNA3, EXOC2, HIKESHI, SYNCRIP, APMAP, EIF2S3, TNFRSF1B, INSRR, RAB12, GSTP1, GNAQ, POP1, TMPO, GNAI3, STAM, PANX1, GLRX3, PCNA, CCT8, PIH1D1, CBX5, KIF14, EIF5B, H1-3, LAMTOR5, LRRC1, PKM, NAP1L1, SRP19, CAVIN2, TMEM94, HMGA1, KYAT3, DNMT1, PSME2, SPTBN1, LGALS3, SSR3, LRRFIP2, CD83, PSMD4, G3BP1, STXBP2, MYO18A, KRT14, PUF60, ARHGEF2, ZNF629, TRAF7, PHACTR4, HLA-C, SLC44A2, VAMP8, PKN1, ATP2C1, FMNL3, TGM3, RRAS2, TBC1D10C, RHOG, RAB10, FN1, FAM107B, ADAMTS18, CRKL, CORO1A, GPA33, GSTM1, RPS3A, KLK14, CSNK1G1, SLAMF6, LGALSL, NHERF2, OSBP, NSUN2, CACYBP, UBE2L3, STK25, HDLBP, AKAP11, PMVK, DHFR, EVI2B, F10, DHX15, SNRPA, LUC7L2, STK10, RPL4, UBQLN2, PKP3, TOP1, VPS37B, NONO, APH1A, SLC39A6, RFTN1, RPS18, CTTN, PARK7, GMIP, AHCY, MCM3, RPL27A, B2M, GIMAP1-GIMAP5, TOMM22, COPB1, CLNS1A, RPL36AL, GZMB, TMEM185A, AKAP13, DRG2, H1-10, SMC4, RABGGTA, SH3GLB2, HLA-A, LAMB1, MYLK3, FLVCR1, C1QBP, MCCC1, ELOC, SLC1A4, CCT5, IDH1, ACO1, COL9A1, OR5AK2, EIF3CL, HNRNPAB, SLC25A3, TP63, HIVEP2, FUBP1, PSMA5, RAC1, ARPC2, PFKL, FUBP3, PSMD9, NUCKS1, DEF6, EEF2, IPO7, ITGAL, PTPRA, DCTN4, SNX27, POLR2H, ELMO2, PYGL, GPR107, RFC5, F11R, RPA1, PLEKHO2, RPL8, TYMP, KRT35, GP9, CCDC69, HVCN1, ANXA3, TNPO1, G6PD, ENTPD1, DAAM1, WDR37, GIMAP8, NSDHL, CD74, STX8, RHOC, LSM2, LECT2, ACVR1, NCK1, EPHB4, SLC7A5, AP2A2, PRDX5, CDKN2D, CD47, LUM, APOM, RDX, EXOC3, PTP4A1, APEH, AARS1, SRP72, VTA1, LDHAL6A, SLC39A14, SEPTIN2, GBP1, CA1, TMEM192, RAB3D, GNPTAB, FKBP10, PRPS1L1, ECE1, RAB27B, TNFAIP3, BCL7C, ACBD3, CCT2, CNNM3, KHDRBS1, SPECC1, SKAP1, MAP2K3, ITGAM, PLEKHO1, PSMD3, TAS1R1, COMMD1, SSRP1, STX7, RPS27A, FTH1, SHKBP1, STAM2, SEC14L6, SUMO3, TLN1, PPP1CA, CSTB, LMAN1, CDC37, CAPZB, SSBP1, SLC12A2, CLU, NAA10, KRT5, EIF2D, GOLGA7B, CDC26, SEC13, ITK, NOLC1, RPS6, NDRG1, COPZ1, THOP1, FLNB, RPS8, RPS6KL1, ISG20, EIF3A, TMEM106B, GEMIN4, PGD, UBE2D3, CARS1, KIF11, SLC16A1, FKBP4, PNN, PGAM1
Column: ECI-52-0-s007.xlsx-Table_S1-Unnamed_2
Caption: proteins were identified in MV.Act or MV.NAct by LC‐MS/MS analysis (Figure 2 and Table **S1**)  Tab S1  Click here for additional data file

Genes (99): RPL6, GRB2, HNRNPC, CUL5, VCP, RNF2, CSNK1A1, NXF1, TARDBP, CAND1, SIRT7, NPM1, PABPC1, CDC5L, EGFR, HNRNPM, SUMO1, RPS9, XRCC5, XPO1, YBX1, RPS2, SNW1, TMEM17, IKBKE, RPL13, POLR2A, SOS1, MOV10, SUMO3, SUMO2, RPL4, YWHAZ, NTRK1, ILK, EEF1A1, UBC, RPS5, MYC, COPS5, RELA, SYNCRIP, FBXO6, IKBKG, CDC42, RIOK2, HSPA5, BRCA1, RPL29, ILF2, RPL21, CUL1, PCLAF, ITGA4, RPL17, NCBP1, POLR2H, EED, PTBP1, HNRNPA1, HNRNPD, RPL7, CDK2, NEDD8, OBSL1, RPL13A, RPSA, MDM2, HSPA8, RPL28, FN1, CUL3, POLR2C, MCM2, UBD, CSNK2A1, RPL12, HNRNPU, FBL, NRF1, CUL7, HSP90AB1, CCDC8, NONO, HSP90AA1, NUCLEOLIN, RPL3, HDGF, CUL2, PRKDC, ESR1, APP, ELAVL1, RPS3, PARP1, RPLP2, IQGAP1, RPL27A, VCAM1
Column: ECI-52-0-s005.xlsx-Table_S4-Unnamed_0
Caption: These proteins included ubiquitin‐related, transcription/translation, receptor/signalling and cell cycle/microtubule‐related proteins (Figure S2 and Table **S4**)  Tab S4  Click here for additional data file

Paper: PMC9287044
